Gene lists read by software from the paper's tables and supplementary files (Rummagene). Names were converted to human gene symbols, whatever the organism studied; row order is not kept.

Genes (47): ADAMTS2 BLNK CBLB CEP192 CREBL2 DAAM1 DNAJC5 EHMT1 ENC1 ERI2 FAM120A FAM120AOS FHIT FRMD4A GATA3 GGPS1 GSN HAUS8 ITGAE ITPR3 KIF11 LPAR1 NCOA3 NMRK1 PIP5K1B PRR14 RMI2 RRP1B SEMA4D SEMA6D SETD4 SF3A1 SND1 TIGAR TIMP3 TMEM147 TSHZ2 TSPAN14 TTC23 TTC28 UNC5B VPS13B VPS16 VPS26C WAC WLS ZDHHC14
Column: main.nxml--Gene_symbol; mmc5.xlsx-potential_driver_mutations-Unnamed_2
Caption: in 47 CREs associated with ASE of a nearby gene (Figures 2B and 3, **Tables 1**)  Annotated catalog of the 47 putative driver hotspotsDAAM1UNC5BEHMT1FHITGSNITPR3NCOA3TIMP3VPS13BZDHHC14WLSCBLBWACADAMTS2PIP5K1BBLNKC16orf75C9orf95CEP192DSCR3ENC1ERI2FAM120AFAM120AOSGATA3HAUS8KIF11LPAR1TMEM147PRR14RRP1BSEMA4DSETD4TSPAN14TTC28GGPS1SND1SF3A1C12orf5CREBL2DNAJC5ITGAETTC23VPS16FRMD4ASEMA6DTSHZ2

Genes (70): ADGRB3 AFF4 ALDOA APOH BCL6 BMP7 CCND1 CD274 CDC6 CDH10 CDH15 CDH8 CITED2 CRISP1 CTNNB1 DCAF8L2 DCLK1 DGKI DMRTA2 DPH3 DPYSL5 DRC8 DUSP22 DYNC1I1 ETV1 FANK1 FOXA1 GATA3 IKZF1 IL1RAPL2 INPP4B KYNU LEPROTL1 LHX8 LMO1 LMX1B LSAMP MED16 MRPS31 MYO16 NDUFB9 NFKBIE NFKBIZ NOTCH1 OXNAD1 PAX5 PAX6 PCF11 PRKCA PTPRK RPS27 RYR2 SDHD SP1 SPTLC3 TAL1 TBC1D12 TCF3 TERT TFPI2 TOX3 VAX2 VMP1 WDR4 WDR74 ZIC4 ZNF143 ZNF217 ZNF595 ZNF718
Column: mmc2.xlsx-Sheet1-Table_S1_A_manually_curated_table_of_previously_reported_non-coding_driver_mutations
Caption: hundreds of complete tumor genomes, only a few non-coding drivers have been experimentally validated (**Table S1**)  Table S1. A table of known non-coding drivers, related to Figures 2 and 3

Paper: PMC7903341
